Paper: PMC12603192
Gene lists read by software from the paper's tables and supplementary files (Rummagene). Names were converted to human gene symbols, whatever the organism studied; row order is not kept.

Column: 41419_2025_8145_MOESM2_ESM.xlsx-MARCH2_binding_proteins-Unnamed_2
Genes (625): ABCC2 ABCF1 ABCF2 ACTA1 ACTB ACTBL2 ACTG1 ACTN1 ACTR2 ACTR3 AHSA1 AKAP17A AKR1B10 ALB ALDH18A1 ALDH1A1 ALDH3B1 ANTKMT ANTXR1 ANXA1 ANXA2 AP2A1 AP2B1 ARF4 ARF6 ARG1 ARGLU1 ARPC1A ARPC1B ARPC2 ARPC3 ARPC4 ARPC5 ARPC5L ARRDC3 ART4 ASF1A ASPRV1 ATAD3B ATP1B3 ATP5F1A ATP5F1C ATP5PO AURKB AXL BAG2 BANF1 BCAR1 BLMH BMPR1A BPIFA1 BUB3 BUD23 C11orf98 C1QA C1QB C1QBP C1orf35 C3 C4A CAAP1 CACTIN CALM3 CAPZA1 CAPZA2 CAPZB CAT CAVIN1 CCN1 CD109 CD59 CDC42 CDK11A CDSN CDY1B CEBPB CENPV CEP164 CFAP20 CFL1 CLK3 CLK4 CLTA CLTC CMAS CMIP CNTN1 COIL COL18A1 COL7A1 CORO1C CPB2 CPSF2 CPSF6 CRIM1 CSNK1G3 CSTA CTSD CTSG CTTN DACH2 DCAF13 DCD DDX1 DDX17 DDX18 DDX21 DDX28 DDX3X DDX41 DDX47 DDX49 DDX5 DDX56 DEK DHX15 DHX35 DHX8 DIMT1 DIRAS2 DNAJA1 DNAJA2 DNAJA3 DNAJB11 DNAJC9 DNMT1 DPM1 DSC1 DSC3 DSG1 DSG2 DSP DSTN DVL2 ECM1 EEA1 EEF1A1 EEF2 EFHD2 EFTUD2 EGFR EHD2 EIF2AK2 EIF2S1 EIF2S2 EIF2S3 EIF4A1 EIF4A3 EIF5A EMD ENO1 EPB41L4B EPB41L5 EPHA2 EPX ERH FABP5 FARSA FAU FBL FBLL1 FCF1 FGD2 FGFR3 FGG FIP1L1 FLG FLG2 FLII FLNA FLOT1 FLOT2 FMNL2 FRG1 FTSJ3 FXR1 G6PD GAPDH GAPDHS GFM2 GGCT GLG1 GNA13 GNA14 GNAI1 GNAI3 GNAS GNB1 GNL2 GNL3 GPATCH1 GPC1 GPRC5A GRWD1 GSDMA GTF2H1 GTF2I GTPBP4 GTPBP6 H1-0 H1-2 H1-3 H1-4 H1-5 H2AC20 H2BC18 H2BC21 H3-7 H4C16 HADHA HADHB HAL HBA2 HBE1 HNRNPA1L2 HNRNPA2B1 HNRNPC HNRNPF HNRNPK HNRNPM HNRNPR HNRNPU HRNR HSP90AA1 HSP90AB1 HSPA1B HSPA5 HSPA8 HSPA9 HSPB1 IFNGR1 IFRD2 IGF2BP1 IGLL5 IK IL13RA1 ILF2 IMMT IMP3 IMP4 IQGAP1 ITCH JAK1 JUP KIDINS220 KIF2A KLF16 KPNA2 KPNB1 KRT1 KRT10 KRT13 KRT14 KRT16 KRT17 KRT18 KRT2 KRT25 KRT4 KRT5 KRT6A KRT6B KRT6C KRT7 KRT73 KRT75 KRT77 KRT78 KRT8 KRT80 KRT9 LACTB LAMA5 LAMB1 LAMC1 LAMP1 LAMTOR1 LAPTM4B LARP1 LARP4 LDHA LEMD2 LIMCH1 LLPH LMNA LRP10 LRP12 LRRC42 LRRC47 LRRFIP2 LSG1 LTF LUC7L LUC7L2 LUC7L3 LYN LYZ MACF1 MAP3K20 MAP4 MAP7 MARCHF2 MAT1A MATN2 MB21D2 MCM3 MCM5 MDH2 MFGE8 MGAM2 MGST3 MIB1 MOGS MPG MPHOSPH10 MPO MPRIP MRPL22 MRPL35 MRPS12 MRPS34 MYBBP1A MYH10 MYH14 MYH9 MYL12B MYL6 MYL6B MYO1A MYO1B MYO1C MYO5A MYOF NACA NAT10 NCCRP1 NCOR1 NDFIP1 NDUFA10 NEDD4 NEDD4L NGDN NIFK NKAPL NME1 NOL12 NOL6 NOM1 NOP16 NOP53 NOSIP NOTCH1 NPM1 NPM3 NR4A1 NRG1 NRP1 NSUN2 NSUN5 NTHL1 NUCLEOLIN NUDT21 OSBPL3 OSMR PABPC1 PARP1 PARP2 PCBP1 PCBP2 PCMT1 PDCD4 PDGFD PES1 PGAM5 PGK1 PHGDH PIP PIP4P1 PIP4P2 PKM PKP1 PKP3 PLCD3 PLEC PNO1 POTEE PPIA PPP1CB PPP2R2D PRC1 PRDX1 PRDX2 PRG2 PRKCI PRP4K PRPF40A PRPS2 PRR11 PRSS23 PSMA2 PSMB2 PTBP1 PTDSS1 PTMA PTPRB PTPRD PTPRF PTPRJ PUF60 PYROXD1 RAB10 RAB15 RAB9A RACK1 RAI14 RAN RBM14 RBM23 RBM25 RBM27 RBM39 RCC2 RIOX2 RNF130 RNF149 RPA1 RPA2 RPA3 RPL10 RPL10A RPL11 RPL12 RPL13 RPL13A RPL14 RPL15 RPL17 RPL18 RPL18A RPL19 RPL21 RPL22 RPL22L1 RPL23 RPL23A RPL24 RPL26 RPL27 RPL27A RPL28 RPL29 RPL3 RPL30 RPL31 RPL32 RPL34 RPL35 RPL35A RPL36 RPL36AL RPL37A RPL38 RPL39 RPL4 RPL5 RPL6 RPL7 RPL7A RPL7L1 RPL8 RPLP0 RPLP1 RPLP2 RPN1 RPS10 RPS11 RPS12 RPS13 RPS14 RPS15 RPS15A RPS16 RPS17 RPS18 RPS19 RPS2 RPS20 RPS23 RPS24 RPS25 RPS26 RPS27A RPS27L RPS28 RPS29 RPS3 RPS3A RPS4X RPS4Y2 RPS5 RPS6 RPS7 RPS8 RPS9 RPSA RRAS RRP12 RRP7A RSL1D1 RTRAF S100A10 S100A14 S100A8 S100A9 SAP30BP SART1 SDCBP SDR9C7 SELENOH SERPINB12 SERPINE1 SF3B3 SFRP1 SGPL1 SHC3 SIRT7 SKIDA1 SLC20A1 SLC25A10 SLC25A11 SLC25A13 SLC25A5 SLC25A6 SLC30A1 SLC3A2 SLX9 SMAD3 SNRPD1 SNRPD2 SNRPD3 SNX12 SNX17 SNX27 SON SPOUT1 SQOR SQSTM1 SRGAP2C SRP14 SRRM1 SRSF1 SRSF3 SRSF6 SSBP1 SSR1 SSRP1 STEAP3 STEEP1 STX6 SYDE1 TAF2 TCOF1 TFB1M TFRC TGFB1 TGFBI TGFBR1 TGFBR2 TGM3 THSD4 TKT TMA16 TMEM106C TMEM33 TMOD3 TMPO TNFAIP2 TNFRSF10A TNFRSF10B TNFRSF1A TNFRSF21 TOGARAM1 TOLLIP TPM1 TPM2 TPM3 TPM4 TRAP1 TRIM21 TRIM23 TRIM4 TRIM56 TRMT112 TSR1 TSR3 TUBA1A TUBA1B TUBB TUBB3 TUBB4B TUFM TWF1 TXN TYK2 U2AF1 U2AF2 UBTF UGDH UNC45A UQCRC2 UTP14A UTP3 UTRN VAMP7 VIM VTN WDR83 WWP1 WWP2 XRCC6 YWHAQ YWHAZ ZNF281 ZNF593 ZNF831
